Source: Rummagene, which extracts columns of genes from supplementary tables. Genes are given as human symbols even where the study used another organism, and not in the table's order.

Genes (7): ASCC1, FASN, ALPL, PPARG, RUNX2, CTNNB1, CEBPA
Column: DataSheet_1.pdf-0-Gene
Caption: System using Promega GoTaq™ qPCR Master Mix (Promega), and the primers are shown in **Supplementary Table 1**  Click here for additional data file

Paper: PMC10348481
